Paper: PMC4130218
Gene lists read by software from the paper's tables and supplementary files (Rummagene). Names were converted to human gene symbols, whatever the organism studied; row order is not kept.

Column: v1.xml-Table_3-Gene
Genes (5): B4GALT7, CUL7, FAM111A, OBSL1, SRCAP
